Paper: PMC8576934
Source: Rummagene, which extracts columns of genes from supplementary tables. Genes are given as human symbols even where the study used another organism, and not in the table's order.

Column: 12872_2021_Article_2342.nxml--n-3_PUFA
Caption: After removing SNPs in linkage disequilibrium with the other SNPs (r2 > 0.**1**)  Characteristics of the SNPs associated with plasma levels of n-3 polyunsaturated fatty acids (PUFAs)ALAC11orf9C11orf10DHADPAFEN1FADS3FADS2SYCP2LRAB3IL1BEST1ELOVL2FTH1EPAMAT2B
Genes (12): BEST1 TIMP1 FADS3 MYRF RAB3IL1 ELOVL2 MAT2B FEN1 FTH1 SYCP2L FADS2 TMEM258

Column: 12872_2021_2342_MOESM1_ESM.docx-0-Nearest_Gene
Caption: conducted by the Cohorts for Heart and Aging Research in Genomic Epidemiology (CHARGE) consortium [**1**]  Additional file 1: Table S1. Comprehensive results for ALA with p < 5 × 10–8. Table S2. Comprehensive results for DHA with p < 5 × 10–8. Table S3. Comprehensive results for DPA with p < 5 × 10–8. Table S4. Comprehensive results for EPA with p < 5 × 10–8. Table S5. Comprehensive results for n-3 PUFA with p < 5 × 10–8 (removing SNPs in linkage disequilibrium with the other SNPs). Table S6. Association of n-3 PUFA instrumental SNPs with IHD. Table S7. Association of n-3 PUFA instrumental SNPs with MI. Table S8. Association of n-3 PUFA instrumental SNPs with T2D. Table S9. Association of n-3 PUFA instrumental SNPs with LDL. Table S10. Association of n-3 PUFA instrumental SNPs with HDL. Table S11. Association of n-3 PUFA instrumental SNPs with TC. Table S12. Association of n-3 PUFA instrumental SNPs with TG. Table S13. Association of n-3 PUFA instrumental SNPs with SBP. Table S14. Association of n-3 PUFA instrumental SNPs with DBP. Table S15. Association of n-3 PUFA instrumental SNPs with WHR. Table S16. Association of n-3 PUFA instrumental SNPs with BMI. Table S17. Results of MR analyses testing causal effect of n-3 PUFA on IHD and cardiometabolic risk factors
Genes (8): FADS2 RAB3IL1 FEN1 TMEM258 FADS3 MYRF FADS1 DAGLA

Column: 12872_2021_2342_MOESM1_ESM.docx-2-Nearest_Gene
Genes (14): FEN1 GCKR ELOVL2 RAB3IL1 FTH1 FADS2 FADS1 TMEM258 SYCP2L ERVFRD-1 MYRF BEST1 FADS3 DAGLA

Column: 12872_2021_2342_MOESM1_ESM.docx-3-Nearest_Gene
Genes (13): FTH1 FADS2 MAT2B TMEM258 ELOVL2 FADS3 ERVFRD-1 SYCP2L RAB3IL1 FADS1 BEST1 MYRF FEN1

Column: 12872_2021_2342_MOESM1_ESM.docx-4-Nearest_Gene
Genes (13): RAB3IL1 TMEM258 FADS2 MYRF SYCP2L FADS3 BEST1 MAT2B FTH1 FADS1 GCKR FEN1 ELOVL2
